Paper: PMC4208810
Gene lists read by software from the paper's tables and supplementary files (Rummagene). Names were converted to human gene symbols, whatever the organism studied; row order is not kept.

Column: pone.0111146.s001.xlsx-Table_S2-Unnamed_1
Caption: 39 compounds against various cellular targets was obtained from Selleck Chemicals (Table S1 in **File S1**)  Table S1: A panel of target-specific compounds for chemosensitivity study in the Asian gastric cell lines. Table S2: Putative driver genes selected using correlated genes between copy number aberration and mRNA gene expression (Mann Whitney test, p<0.05, Spearman correlation coefficient, Rho >0.6). Table S3: Integrative cluster signature (Copy number and mRNA correlated genes). Table S4: Integrative cluster-specific pathway. Table S5: Compounds showing significant differences in sensitivity between the two integrative clusters of Asian gastric cell lines. Figure S1: A schematic diagram of the analysis workflow.(XLSX)  Click here for additional data file
Genes (1704): AAGAB, AAR2, AARS1, AASDH, AASDHPPT, AATF, ABCD4, ABHD12, ABHD14A, ABI1, ACADVL, ACAT2, ACBD5, ACBD6, ACOT4, ACOT8, ACTR1B, ACTR3, ACTR3B, ADAM17, ADAM28, ADAM32, ADD1, ADGRB2, ADIPOR2, ADISSP, ADM, ADNP2, ADPRS, ADRM1, AFG3L2, AFTPH, AGO3, AGPAT5, AHCYL1, AIDA, AIMP2, AKAP1, AKAP17A, AKIP1, AKIRIN2, AKR1B10, AKT1, ALAS1, ALG12, ALG3, ALKBH8, ALPK3, AMELX, AMMECR1, AMPD2, AMPD3, ANAPC1, ANAPC13, ANAPC4, ANGEL1, ANK1, ANKHD1, ANKRD10, ANKRD12, ANKRD33B, ANKRD49, ANKRD54, AP1G1, AP1G2, AP1S1, AP2A2, AP2M1, AP3S1, AP5S1, APEH, APEX1, APLP2, APMAP, APOO, APPL1, APTX, ARCN1, AREL1, ARF6, ARFGAP1, ARFGEF1, ARFGEF2, ARFIP1, ARFIP2, ARFRP1, ARHGAP5, ARHGEF39, ARID1A, ARID3B, ARID4A, ARID4B, ARIH2, ARL1, ARL16, ARL5B, ARMC1, ARMC10, ARMC12, ARMC7, ARMH3, ARPC1B, ARPC2, ARVCF, ASAP1, ASB13, ASB7, ASH2L, ASMTL, ASXL1, ASXL2, ATF2, ATF6, ATG14, ATG2A, ATG5, ATL1, ATOSB, ATP11C, ATP13A3, ATP5F1A, ATP5F1C, ATP5F1E, ATP5ME, ATP5PD, ATP6V0C, ATP6V1B2, ATP6V1F, ATP6V1H, ATP9B, ATPSCKMT, ATR, ATRAID, ATRN, ATXN3, ATXN7L3B, AUH, AURKA, AVL9, AXIN1, AZIN1, B3GALNT2, B4GALT1, BABAM2, BAG5, BAG6, BAIAP3, BAP1, BCAS2, BCAS4, BCL2L2, BCL6, BCL7B, BDP1, BIN3, BIRC2, BIRC3, BLCAP, BLOC1S4, BMP6, BORCS5, BRD9, BRDT, BRIX1, BRWD3, BTBD10, BTBD2, BTBD3, BTBD6, BTBD7, BUD23, C11orf58, C12orf57, C14orf119, C17orf75, C18orf32, C19orf12, C19orf53, C22orf39, C2orf42, C2orf69, C2orf76, C3orf18, C5orf22, C5orf34, C9orf85, CADPS2, CALCR, CAMKK2, CAMKMT, CAMSAP1, CAPNS1, CAPZA2, CARS1, CASKIN2, CASP2, CASP8AP2, CASQ2, CASR, CBFA2T2, CBR4, CBY1, CCDC122, CCDC25, CCDC47, CCDC51, CCDC6, CCDC77, CCDC82, CCDC91, CCDC92, CCM2, CCNE1, CCNK, CCNT2, CCT3, CCT5, CD164, CD44, CD59, CD86, CDC123, CDC16, CDC27, CDC40, CDC42BPB, CDC50A, CDC5L, CDK20, CDK5RAP1, CDK9, CDKN2AIP, CDPF1, CDS2, CEBPG, CEMIP2, CENATAC, CENPT, CEP104, CEP162, CEP170B, CEP76, CERS2, CFAP68, CFAP97, CFHR5, CFLAR, CHCHD2, CHCHD3, CHCHD7, CHD3, CHD8, CHMP4C, CHMP5, CHMP6, CHMP7, CHORDC1, CHRAC1, CHRNA9, CHST5, CHTF8, CHURC1, CIRSR, CISD3, CITED4, CKLF, CLASP1, CLCF1, CLCN6, CLCN7, CLDN12, CLDN16, CLDN23, CLEC16A, CLIC1, CLIP2, CLK3, CLMN, CLP1, CLPX, CLTA, CLTC, CNNM3, CNOT2, CNOT4, CNOT6L, CNOT7, CNPY2, COA5, COA8, COASY, COG1, COMMD5, COMMD7, COP1, COPRS, COPS3, COPS5, COQ10B, COQ6, COX16, COX5A, COX5B, COX6B1, COX6C, CPNE1, CPNE7, CRADD, CREBL2, CRK, CRKL, CRLF1, CS, CSE1L, CSGALNACT1, CSNK1E, CSNK1G1, CSNK1G2, CSNK2A1, CSNK2B, CSPP1, CSTF1, CTBP1, CTDP1, CTNNBL1, CTPS2, CTR9, CTSB, CTU2, CWC15, CWC22, CWC25, CWF19L2, CXCL13, CXXC1, CXorf51A, CYB5R4, CYBC1, CYCS, CYP24A1, CYP3A4, CYP3A5, CYREN, CYRIB, CYSLTR2, DAAM1, DAG1, DAGLB, DARS1, DBF4, DCAF1, DCAF12, DCAF4, DCLRE1A, DCTN3, DCTN6, DCUN1D5, DDRGK1, DDX19A, DDX27, DDX42, DDX49, DEAF1, DECR2, DEDD, DEFA4, DENND2B, DENND3, DENND5B, DENND6A, DEPP1, DERL1, DESI1, DESI2, DFFA, DGUOK, DHODH, DHRS1, DHX33, DHX35, DIABLO, DICER1, DIDO1, DIMT1, DLD, DLEC1, DLG1, DLG5, DMAC1, DMTN, DNAJB1, DNAJC10, DNAJC19, DNAJC2, DNAJC5, DNAJC7, DNAL1, DNASE1, DNM1L, DNMT3B, DNTTIP1, DOCK9, DOLPP1, DPH7, DPM1, DPP8, DPT, DRAM2, DRC8, DRG1, DROSHA, DSN1, DTD1, DUS1L, DUS2, DUS4L, DUSP16, DUSP3, DYNLRB1, DYNLT2B, DYRK2, E2F5, ECE2, EDC3, EDEM2, EEF2, EFR3A, EHBP1L1, EHMT1, EIF1AX, EIF2B1, EIF2S3, EIF3B, EIF3D, EIF3F, EIF3I, EIF4A1, EIF4G1, EIF4G3, EIF5B, ELMO2, ELP3, EMC2, EME2, EML5, ENDOU, ENOPH1, ENOX2, ENY2, EOLA1, EPN2, EPS15L1, EPS8L2, ERAL1, ERAP2, ERC1, ERCC3, ERCC6L2, ERG28, ERGIC3, ERH, ERI1, ERICH1, ESF1, ESPN, ESRP1, ESS2, ETF1, ETFRF1, EVI5L, EXD2, EXOC3, EXOC5, EXOSC10, EXPH5, EYA3, F13B, F2R, FAAP20, FAF2, FAM117A, FAM120B, FAM131A, FAM131B, FAM168B, FAM193A, FAM204A, FAM219B, FAM32A, FAM76A, FAM86B1, FASTKD3, FAT1, FAXC, FBH1, FBXL4, FBXL5, FBXO22, FBXO32, FBXO34, FBXO42, FBXO6, FBXW10, FCRL4, FDX1, FDXACB1, FECH, FEM1B, FGFR2, FH, FHIP2B, FIS1, FITM2, FKBP15, FKBP1A, FKBP3, FKBP9, FLII, FLNB, FLVCR1, FMO1, FNBP1, FNDC11, FNTA, FNTB, FOCAD, FOSL1, FOXB1, FOXM1, FOXN2, FPGS, FRMPD1, FRS2, FSAF1, FTSJ3, FUNDC1, FURIN, FXR2, FZD3, FZD6, FZR1, G2E3, GAB2, GAK, GALNT1, GARIN2, GARIN3, GATD1, GET4, GFUS, GGA1, GGA3, GGCT, GGPS1, GID8, GINM1, GK, GLE1, GMEB2, GMFB, GMPPB, GMPR2, GNAS, GNL3, GNPAT, GNPTG, GNRH1, GOLGA5, GOLT1A, GORAB, GOSR2, GPAA1, GPAT4, GPATCH1, GPI, GPKOW, GPR137, GPR157, GPR22, GPR50, GPRC6A, GPS2, GPX1, GRAP2, GRHL2, GRIK2, GRSF1, GSR, GSS, GSTK1, GTF2E2, GTF2H1, GTF2H5, GTF3C3, GTPBP10, GYG2, GZF1, GZMB, H6PD, HAUS1, HAUS3, HAUS8, HDGFL1, HDHD2, HEATR1, HEATR5A, HEATR5B, HEBP1, HECTD1, HELLS, HEMK1, HIKESHI, HINFP, HM13, HMBOX1, HMG20A, HMG20B, HMGN2, HMGXB4, HNRNPF, HNRNPH2, HP1BP3, HPS4, HPS5, HSD11B2, HSF1, HSF2, HSPA2, HUS1, HYAL2, IAH1, ICE1, IDH3B, IDNK, IER3IP1, IFIH1, IFNA16, IFRD2, IFT52, IGBP1, IGF2BP2, IKBKE, IL11RA, IL12B, IL17C, IL1A, IL20RB, IL22, IMP4, ING1, INTS10, INTS13, INTS14, INTS15, INTS8, INTS9, IP6K2, IPO5, IPO7, IRAG1, IRF2, IRS2, ISCA1, ISY1, ITCH, IWS1, JAG2, JMJD6, JPH2, JPT1, JRKL, KANSL3, KARS1, KAT6A, KAT7, KAT8, KATNA1, KCNJ16, KCNMB3, KCNS3, KCNV2, KCTD11, KDM4B, KDM5A, KDM5C, KEL, KHDC1, KIAA0040, KIAA0232, KIAA0586, KIAA0753, KIAA1191, KIF13B, KIF18A, KIF2A, KIF5B, KIF5C, KLHDC10, KLHDC2, KLHDC4, KLHL2, KLHL22, KLHL29, KLHL9, KMT2A, KPNA5, KRABD5, KRT19, KRTCAP2, KTI12, L1CAM, L3MBTL2, LAMA5, LAMP1, LAMTOR1, LAMTOR5, LANCL3, LARP1, LASP1, LCORL, LIPT1, LMF2, LPP, LRATD2, LRCH4, LRP6, LRRC28, LRRC38, LRRC4, LRRC47, LRRC69, LSG1, LSM1, LSM14A, LSM14B, LUZP1, LYAR, LYPD6B, LYPLA2, LYRM2, LYZ, LZIC, LZTR1, M6PR, MAEA, MAF1, MAFG, MAFK, MAML1, MAMSTR, MANBAL, MANF, MAP2K1, MAP2K4, MAP2K7, MAP3K20, MAP3K9, MAP6, MAPK9, MAPRE1, MARK3, MAX, MBD2, MCM8, MDM2, ME2, MED15, MED18, MED26, MED27, MED6, MELK, MEPCE, MEST, METTL17, METTL23, METTL3, METTL9, MFHAS1, MGAT1, MGME1, MGRN1, MICAL1, MICOS13, MIDEAS, MIEN1, MIF4GD, MIIP, MIOS, MIS12, MIS18BP1, MITD1, MKRN1, MLLT1, MLX, MMD2, MOAP1, MOB2, MOB4, MPG, MPND, MPST, MRE11, MREG, MRFAP1, MRGBP, MRM2, MRPL15, MRPL32, MRPL36, MRPL54, MRPS18C, MRPS26, MRPS33, MRPS35, MRPS7, MRTFB, MS4A14, MSH3, MSI2, MSLN, MTA1, MTF2, MTG2, MTHFD1, MTHFS, MTMR3, MTOR, MTPAP, MTRES1, MTRR, MVD, MYL1, MYL12A, MYNN, MYO15B, MYO1C, MYPN, NAA35, NAA40, NAA60, NABP2, NAE1, NAPB, NAPG, NARS1, NAT2, NAXD, NAXE, NBN, NCBP1, NCOA2, NCOA3, NCOA6, NCOR2, NDRG3, NDUFA13, NDUFA9, NDUFAF3, NDUFAF5, NDUFAF8, NDUFB5, NDUFB7, NDUFS6, NECAP1, NEDD8, NEK9, NEMF, NENF, NFATC1, NFATC2, NFATC3, NFE2L1, NFKBID, NFX1, NGDN, NGRN, NISCH, NKAPD1, NKIRAS2, NMNAT1, NOB1, NOC4L, NOL11, NOL12, NOL6, NONO, NOP58, NOP9, NPLOC4, NPRL2, NQO1, NRDE2, NRSN2, NSD3, NSFL1C, NSUN2, NSUN5, NT5C, NT5C3A, NT5DC1, NT5DC2, NTMT1, NTPCR, NUBPL, NUDCD1, NUDT14, NUDT17, NUDT18, NUDT22, NUDT5, NUFIP2, NUMB, NUP133, NUP205, NUP214, NUP35, NUP37, NUP42, NUP43, NUP54, NXN, NXT1, OBSCN, OCIAD1, OGDH, OIP5, OLFM1, OR51B4, ORAI1, ORAI3, ORC4, ORMDL1, OSBPL10, OSBPL2, OSER1, OSGIN2, OSR2, OST4, OTUB1, OTULIN, OTULINL, OXLD1, OXR1, P2RY12, PABPN1, PAFAH1B2, PAK6, PALS1, PAN3, PANK2, PANX1, PAPOLA, PAPOLG, PARL, PARVA, PBK, PCBD1, PCBP1, PCDH7, PCED1A, PCM1, PCP2, PCSK7, PCYT1A, PCYT1B, PDAP1, PDCD2L, PDP2, PDPK1, PDRG1, PDSS1, PEDS1, PEPD, PEX2, PEX5, PEX7, PFDN4, PFKFB3, PGAP2, PGS1, PHC3, PHETA2, PHF11, PHF20, PHF20L1, PHYH, PIGC, PIGG, PIGS, PIGT, PIGU, PIGV, PIK3IP1, PIK3R4, PILRB, PIM3, PINK1, PINX1, PIP5K1C, PIP5KL1, PIR, PITHD1, PITPNB, PITPNM2, PKDREJ, PLAA, PLCG1, PLCZ1, PLEKHA5, PLEKHF2, PLGRKT, PLPBP, PLPP5, PLPPR5, PLSCR3, PLXDC1, PMM2, PNISR, PNMA8A, PNO1, PNPLA2, PNPLA4, PNPLA6, POC1A, POFUT1, POFUT3, POLD4, POLDIP2, POLL, POLM, POLR2I, POMT2, POP4, POU2F1, POU3F2, PPA1, PPCDC, PPFIA1, PPIA, PPM1A, PPP1CA, PPP1R26, PPP1R35, PPP1R3E, PPP2CA, PPP2CB, PPP2R2D, PPP2R5C, PPP2R5E, PPP3CA, PPP3CC, PPP4C, PPP4R2, PPP4R3A, PPP4R3B, PPP6C, PPP6R2, PPP6R3, PRDM2, PRDX3, PRDX4, PREX1, PRIM2, PRKAR1B, PRKAR2A, PRMT7, PRORP, PRPF6, PRPSAP2, PRR14L, PRRC2A, PRSS2, PSMA1, PSMA3, PSMA5, PSMA6, PSMA7, PSMB1, PSMC5, PSMD9, PSMF1, PSMG2, PSMG3, PSPC1, PTAR1, PTCD1, PTDSS2, PTGR3, PTK2, PTK2B, PTPDC1, PTPN1, PTPN21, PTPRA, PTRH2, PTS, PUDP, PUF60, PUM3, PUS7, QRICH1, R3HCC1, R3HDM1, RAB11A, RAB11FIP1, RAB11FIP5, RAB18, RAB1B, RAB21, RAB22A, RAB2A, RAB2B, RAB3IP, RAB40C, RAB5IF, RABEP1, RABGGTA, RAC1, RACK1, RAD21, RAD21L1, RAD54L2, RAE1, RAI1, RALBP1, RALGAPA1, RALGAPB, RAMAC, RANBP3, RARS1, RARS2, RASA3, RASEF, RASSF5, RAVER1, RBBP4, RBBP9, RBM17, RBM23, RBM25, RBM38, RBM4, RBM42, RBM48, RBM7, RBMX2, RCC1L, RCL1, RCOR1, RECQL5, REEP4, RELA, REPIN1, REPS1, REV3L, REXO2, RFPL3, RGL1, RGP1, RGS19, RHCE, RHNO1, RHOA, RHOC, RHOG, RIF1, RIMS1, RIOX1, RIPK2, RMDN1, RNASEK, RNF111, RNF114, RNF122, RNF123, RNF13, RNF138, RNF148, RNF170, RNF185, RNF213, RNF216, RNF24, RNF34, RNF4, RNF7, RNFT1, RNPC3, ROBO1, ROMO1, RPA1, RPF2, RPL11, RPL13, RPL14, RPL17, RPL19, RPL26, RPL27, RPL27A, RPL30, RPL31, RPL35, RPL36, RPL36A, RPL36AL, RPL38, RPL7, RPL8, RPLP1, RPLP2, RPN2, RPP25L, RPS12, RPS13, RPS15A, RPS21, RPS29, RPS3A, RPS4X, RPS6, RPS6KB1, RPS6KL1, RPS7, RRBP1, RRP9, RRS1, RSRC2, RSRP1, RTF2, RTN4, RTN4IP1, RTRAF, RUNDC1, RWDD4, S100A16, S100G, SACK1D, SAMD14, SBNO2, SCGB1A1, SCGB2A2, SCMH1, SCML4, SCN9A, SCO1, SCRIB, SDC4, SDF2, SDHA, SDHAF1, SDHAF3, SDR39U1, SEC11C, SEC23B, SEC23IP, SEC61A1, SEC62, SEH1L, SEL1L, SELENOS, SEMA4C, SENP5, SENP8, SEPHS2, SERAC1, SERF2, SERGEF, SERINC3, SETD3, SF3B1, SF3B6, SFXN1, SFXN4, SGK3, SGMS2, SGSM3, SH3BGRL3, SH3D19, SH3RF1, SHANK2, SHARPIN, SIAH1, SIAH2, SIPA1L1, SLBP, SLC16A5, SLC17A5, SLC23A2, SLC25A29, SLC25A33, SLC25A40, SLC25A5, SLC25A6, SLC2A4RG, SLC30A7, SLC35A1, SLC35H1, SLC39A14, SLC39A6, SLC39A9, SLC4A10, SLC51A, SLC52A2, SLC5A6, SLC6A3, SLC71A1, SLC71A2, SLC7A6, SLC7A6OS, SLFNL1, SLMAP, SMAD4, SMARCE1, SMC1A, SMC5, SMCR8, SMIM19, SMIM20, SMIM7, SMYD4, SNAPC3, SNPH, SNRNP40, SNRPB2, SNW1, SNX21, SNX3, SNX5, SOS1, SOX6, SPAG11B, SPCS1, SPDYA, SPG7, SPI1, SPIDR, SPIN1, SPOP, SPOPL, SPRED2, SPTLC2, SREBF1, SRP19, SRP72, SRRM1, SRSF5, SRSF6, SS18L1, SSBP1, ST13, STAG2, STARD3, STARD7, STAT1, STAU1, STEAP2, STK11, STK16, STK17A, STMP1, STN1, STOML2, STRAP, STT3A, STX16, SUPT6H, SURF1, SUSD6, SV2B, SWAP70, SYAP1, SYCP2, SYF2, SYNJ1, SYP, SYPL1, SYS1, TAB2, TACC2, TACO1, TADA2B, TAF1, TAF10, TAF1C, TAF1D, TAF2, TAF4, TAF7L, TANGO6, TAS2R14, TASOR, TASOR2, TBC1D12, TBC1D13, TBC1D20, TBCB, TBCE, TBK1, TBL1X, TBP, TCAF1, TCF20, TCF25, TCFL5, TDRD7, TECPR2, TENT2, TEX10, TEX264, TEX29, TFAP2C, TFDP1, TFIP11, TGS1, THAP10, THAP12, THAP8, THOC1, THOC2, TIAL1, TICAM1, TIGAR, TIMM10B, TIMM21, TIMM22, TIMM8A, TIMM8B, TINAGL1, TINF2, TLE3, TLE4, TLN1, TM2D3, TM4SF1, TM7SF3, TM9SF2, TM9SF4, TMA16, TMBIM6, TMCO4, TMED5, TMEM106A, TMEM106B, TMEM108, TMEM11, TMEM123, TMEM139, TMEM147, TMEM14C, TMEM175, TMEM184C, TMEM203, TMEM214, TMEM222, TMEM230, TMEM243, TMEM250, TMEM260, TMEM41A, TMEM41B, TMEM50A, TMEM9B, TMLHE, TMOD1, TMPRSS15, TMUB2, TMX2, TNFAIP6, TNFRSF10B, TNFRSF10D, TNFRSF1A, TNFRSF25, TNIP2, TOGARAM1, TOMM34, TOP3B, TOPORS, TOR1A, TOX4, TP53INP2, TPD52L2, TPGS2, TPM4, TPP1, TPP2, TPX2, TRAF3, TRAF7, TRAIP, TRAPPC14, TRAPPC5, TRAPPC8, TRIM21, TRIM35, TRIM44, TRIM47, TRIM52, TRIM62, TRIM68, TRIM72, TRIP4, TRPC4AP, TRUB2, TSC1, TSC2, TSC22D4, TSEN54, TSG101, TSLIG2, TSPAN9, TSSC4, TTC1, TTC8, TTC9, TTI2, TTLL5, TTPAL, TUBB1, TULP4, TVP23B, TWF2, TXLNG, TXN, TXNL1, TXNL4A, TYK2, TYW1, TYW2, U2AF1L4, UBA2, UBA52, UBAC2, UBAP1, UBASH3B, UBC, UBE2A, UBE2C, UBE2R2, UBE3C, UBIAD1, UBLCP1, UBQLN1, UBR4, UBXN1, UBXN2B, UBXN6, UCK1, UCN3, UEVLD, UFSP1, UGGT1, UHRF1, ULK3, UNC13B, UNC50, UNK, UPF3B, UQCC5, UQCR10, UQCRQ, URGCP, URI1, URM1, USE1, USF2, USP14, USP19, USP34, USP4, USP42, USP46, USP47, USP48, UTP14A, UXT, VAC14, VBP1, VCPIP1, VDAC3, VEZT, VIPAS39, VIRMA, VMA12, VNN2, VPS11, VPS28, VPS37A, VPS54, VPS72, VPS8, VTI1B, VWA3A, WASF2, WASHC4, WASHC5, WDR1, WDR11, WDR25, WDR33, WDR37, WDR41, WDR49, WDR53, WDR59, WDR6, WDR70, WDR89, WDTC1, WEE1, WFIKKN1, WNK1, WRAP73, WTAP, XRN2, YAE1, YAP1, YARS2, YME1L1, YTHDF1, YWHAQ, ZBED1, ZBED5, ZBTB1, ZBTB14, ZBTB25, ZBTB34, ZBTB4, ZBTB5, ZC3H13, ZC3H14, ZC3H15, ZC3H18, ZC3H3, ZCCHC3, ZCCHC7, ZCCHC9, ZDHHC13, ZDHHC19, ZDHHC4, ZDHHC5, ZDHHC6, ZFAND2A, ZFP41, ZFYVE21, ZFYVE26, ZFYVE27, ZKSCAN1, ZMAT5, ZMIZ2, ZMYM1, ZNF133, ZNF140, ZNF142, ZNF146, ZNF148, ZNF16, ZNF165, ZNF18, ZNF195, ZNF217, ZNF236, ZNF24, ZNF263, ZNF266, ZNF3, ZNF302, ZNF317, ZNF331, ZNF34, ZNF354B, ZNF384, ZNF410, ZNF484, ZNF510, ZNF529, ZNF557, ZNF565, ZNF57, ZNF595, ZNF599, ZNF623, ZNF627, ZNF638, ZNF653, ZNF682, ZNF7, ZNF707, ZNF75D, ZNF782, ZNF785, ZNF800, ZNF813, ZNF827, ZNF839, ZNFX1, ZNRF1, ZSCAN10, ZSCAN2, ZSCAN26, ZSWIM1, ZUP1, ZW10

Column: pone.0111146.s001.xlsx-Table_S3-Unnamed_1
Genes (113): AAR2, ACOT8, ACTR3B, ADM, AGPAT5, AKAP1, AKIRIN2, AMPD3, ASAP1, ATRN, ATXN3, AURKA, BCAS4, BTBD10, C19orf12, CCDC92, CD59, CDK9, CDS2, CNPY2, CPNE1, CTNNBL1, CYP24A1, CYP3A5, DAAM1, DCTN3, DDX27, DNTTIP1, DPM1, DUS1L, DYNLRB1, ELMO2, EPN2, ERICH1, FAXC, FBXO32, FLII, FNBP1, FOSL1, GINM1, GSR, HPS5, IFT52, IL1A, INTS10, ITCH, JPH2, KATNA1, KCTD11, KHDC1, L1CAM, LAMA5, LUZP1, LYPD6B, MARCHF4, MED27, MELK, MRPL32, NCOA3, OSER1, PANK2, PANX1, PARVA, PCBD1, PDSS1, PFDN4, PHF20, PIGT, PINK1, PINX1, PLSCR3, POFUT1, PTPN1, PTPN21, RAB11FIP5, RAB22A, RAE1, RALGAPB, RBM42, RNF114, RNF24, ROMO1, RPS6, RTF2, RTN4, SERINC3, SFXN4, SLC25A5, SNX21, SPIN1, STAT1, SWAP70, TAB2, TBC1D13, TECPR2, TFAP2C, TINAGL1, TMEM41B, TOR1A, TPX2, TRPC4AP, TSEN54, TSSC4, TTPAL, UBAP1, UBE2C, ZBTB4, ZDHHC13, ZFP41, ZFYVE27, ZNF707, ZNFX1, ZSCAN26
